Paper: PMC12185499
Gene lists read by software from the paper's tables and supplementary files (Rummagene). Names were converted to human gene symbols, whatever the organism studied; row order is not kept.

Column: Data_Sheet_1.docx-3-Gene
Genes (6): CACNA1H CLCN2 CADM1 CACNA1D KCNJ5 CTNNB1
